Paper: PMC8473646
Gene lists read by software from the paper's tables and supplementary files (Rummagene). Names were converted to human gene symbols, whatever the organism studied; row order is not kept.

Column: CTM2-11-e525.nxml--Cancer_types
Caption: is also closely related to CSCs, which has been confirmed in a variety of malignancies.**1**  The relationship between m6A regulators and various CSCsGBMMETTL14ALKBH5FTOIGF2BP2YTHDF2PCCRCYTHDF1HCCBCOCECAMLIGF2BP1OSBCacSCC
Genes (12): FTO, HYCC1, IGF2BP2, BGLAP, MID1, ALKBH5, PC, METTL14, QPCT, YTHDF1, YTHDF2, IGF2BP1
